Paper: PMC10213596 (part 1 of 4)
Gene lists read by software from the paper's tables and supplementary files (Rummagene). Names were converted to human gene symbols, whatever the organism studied; row order is not kept.

Column: 277_2023_5284_MOESM11_ESM.csv--rowname; 277_2023_5284_MOESM11_ESM.csv--geneId
Caption: Significantly, we still obtained similar results using this analysis (Supplementary 6A-F, Supplementary Tables 4, **5**)  The upregulated and downregulated genes in PMF compared to ET. (CSV 71 kb)
Genes (190): CUL1 MTHFD2 FAM133B SERPING1 ZNF45 SECTM1 C2 SLIT2 PRF1 DDB2 GOLGA8N IL12RB1 LIPM FOLR2 APOL1 KLHDC8B PSME2 IRF1 ACOD1 OTOF GBP4 ISY1-RAB43 USP6NL GRIN3A ACP2 GIPR HLA-DPA1 PLAAT4 MAP3K7CL MYOF RUFY4 HLA-DRB1 TAP1 PLSCR1 SIGLEC11 SIGLEC16 TRIM69 KMO PGM3 ZDHHC19 CD209 SORT1 FGFBP2 C14orf132 HLA-DPB1 CD74 CD38 SOCS3 TBX21 HAPLN3 EGFL6 GM2A CXCL10 EXOC3L1 PSEN2 AMIGO3 IL4I1 EGR4 CCL25 CD40 OLFML2B PIM1 RAB20 PSMB9 GLRX3 GBP2 IL18BP NCOA7 IL1RN FCGR1A IL15RA HOXA1 HLA-DQA1 CCRL2 PSMA4 IFITM3 PARP3 ITGA7 SLC31A2 HLA-DMB MPP1 CIMAP1B KAZN MRLN CMKLR1 PTP4A1 HLA-DRA TGM2 AIM2 PARP9 NRN1 CDC42BPG PPA1 FRRS1 MR1 P2RY14 ENPP2 DTNBP1 RGS12 P2RY6 SLAMF7 IL27 VPS9D1 KPTN FAM20A TRPV6 HLA-DMA F3 CROCC2 DHRS9 APOL4 CELSR1 WARS1 CNDP2 ARPP21 PDZD4 GNGT2 CD72 EXOC3L4 GAS6 DOK6 CALHM6 GDPD5 GBP5 ACBD3 NECTIN2 CASP5 CTSC IL10 MT2A SEPTIN4 IDO1 ATOX1 PDCD1LG2 MMP19 MARCO APOL3 PML FLVCR2 LYSMD2 SLAMF8 SNED1 ASAP2 NR1H3 PFKFB3 IFI27 RASGEF1B FBXO6 CLU SNX8 SH2D1B ICAM1 SOCS1 GK CAMK2D SAMD3 HLA-A TMEM51 ANKRD22 SYS1 FAM217B FANCA SLC6A12 FRY VAMP5 LGALS3BP DLL1 HCAR2 TMT1B CD274 HSD3B7 CD247 TYMP HSPA8 GBP1 SREBF1 SFT2D2 CFB PLA2G4C PRR5L LAP3 GCH1 EPSTI1 BATF2 CFH CDHR5 STAT1 ETV7 KLHDC7B UBE2L6

Column: 277_2023_5284_MOESM11_ESM.csv--geneName
Caption: Significantly, we still obtained similar results using this analysis (Supplementary 6A-F, Supplementary Tables 4, **5**)  The upregulated and downregulated genes in PMF compared to ET. (CSV 71 kb)
Genes (195): MR1 CXCL10 SLIT2 SLAMF8 HLA-DMB NCOA7 TRPV6 GAS6 SIGLEC11 LAP3 SLAMF7 PRF1 GCH1 PLAAT4 IL4I1 DDB2 GIPR DTNBP1 KPTN TMT1B AREG ANKRD22 PPA1 MMP19 IL12RB1 SOCS1 CMKLR1 HLA-DPB1 TAP2 DLL1 NRN1 ACBD3 PSME2 TGM2 PML PTP4A1 HLA-DMA TYMP LIPM CLU SIGLEC16 FAM217B RAB20 EXOC3L4 KAZN IL1RN SH2D1B ACOD1 TRIM69 PSMB9 ATOX1 P2RY6 KLHDC8B GBP4 SORT1 AIM2 IFI27 HOXA1 LYSMD2 SERPING1 SCO2 MAP3K7CL FLVCR2 CASP5 IDO1 GLRX3 APOL4 CD74 PFKFB3 VPS9D1 ENPP2 FAM133B LYPD8 GM2A MARCO SFT2D2 APOL3 IL10 FCGR1A STAT1 CDC42BPG HSD3B7 CLN3 GBP5 CAMK2D IL15RA HAPLN3 HLA-DRB1 OLFML2B PARP9 TMEM51 CUL1 IL27 OTOF FRRS1 EGFL6 MRLN GBP2 CFH WARS1 PRR5L SAMD3 FOLR2 ITGA7 CD247 HSPA8 PDZD4 NECTIN2 GNGT2 PLA2G4C GOLGA8N DHRS9 GK FBXO6 ZNF45 SREBF1 EXOC3L1 IRF1 APOL1 USP6NL CTSC CCL25 ISY1-RAB43 ICAM1 MTHFD2 LGALS3BP PIM1 TAP1 WASHC2A PSEN2 FANCA PARP3 MYOF CNDP2 KMO HLA-DPA1 PSMA4 RUFY4 CFB HLA-DQA1 CDHR5 CD38 SYS1 C2 FRY MPP1 C14orf132 AMIGO3 RASGEF1B BATF2 SOCS3 CCRL2 CD274 SNX8 SECTM1 FAM20A IFITM3 F3 HLA-A GRIN3A PGM3 NR1H3 DOK6 CIMAP1B HLA-DRA ETV7 KLHDC7B HCAR2 CD72 EGR4 CALHM6 VAMP5 MT2A SLC31A2 GDPD5 CD209 TBX21 FGFBP2 SNED1 IL18BP RGS12 SEPTIN4 PLSCR1 PDCD1LG2 ASAP2 ZDHHC19 CD40 GBP1 ARPP21 SLC6A12 UBE2L6 CELSR1 P2RY14 ACP2 EPSTI1

Column: 277_2023_5284_MOESM10_ESM.csv--rowname; 277_2023_5284_MOESM10_ESM.csv--geneId
Caption: MPN. Significantly, we still obtained similar results using this analysis (Supplementary 6A-F, Supplementary Tables **4**)  The upregulated and downregulated genes in PMF compared to PV. (CSV 72 kb)
Genes (200): TAGLN GYPE PKDCC KIF20A ZNF562 DEFA3 SERPINB10 HSPA8 KIF15 GINS3 MND1 CEACAM1 TMTC1 RAD54L2 MTHFD2 GFI1 NCAPG BEX1 FAM47E-STBD1 DGKA MT1G BPI CYP4F3 NCAPG2 TRAF1 CDC25C HP PLK1 CKS2 CPXM1 CEBPE SERPINH1 ARHGAP42 CLEC11A VSIG4 PKMYT1 BEAN1 CDCA2 PRSS57 HJURP CBX6 PLAU ALOX15 CHI3L1 DEPDC1 CDKN3 KEL ANKRD18A BLM TSPAN2 ACHE CABLES1 SMIM24 ASPM CCNB1 RRP15 CTSE ATP2A1 TRIM10 CKAP2L CHIT1 COL17A1 MRNIP ALMS1 LYVE1 ATP5MC3 NEURL1B OLFM4 MDC1 TOP2A UGT3A2 SLC2A5 AURKA RETN ERMN ATP8B4 MS4A3 CENPF KLF1 PRTN3 MMP9 CST7 SLC1A5 SLC28A3 HMMR CDCA3 PPEF2 MKI67 CD177 CTSG RAD51 CEACAM8 BUB1 TROAP SGO1 ORM1 DEFA1B SLC38A5 ELOVL3 STMN1 MMP8 SEMA3A PTP4A1 SZT2 ANXA3 CLC GABBR1 MANSC1 MYB PCOLCE2 BUB1B CD59 AMIGO3 AZU1 BCL2L15 CCNA2 STEAP3 AFF2 VEGFB OIP5 OLR1 CETP STOM HDC UBE2T TPX2 DNAH10 PAQR9 KLF11 CENPA RGL4 H2AX FMR1 KIFC1 CCNB2 CYYR1 AKAP10 HMBS ACTN1 H1-0 UBE2C CARS2 CRISP3 SNED1 ACKR1 POC1A ANO7 HOXB2 CPA3 GIPR CARD14 B4GALNT3 ERG CTTNBP2 ELANE MTFR2 HOXB4 CDCA8 ABCB1 EME2 SIDT2 RAB13 MPO BMX CLEC5A ERGIC2 CDK1 MIF4GD ALAS1 ABCA13 CEACAM6 PIMREG TICRR TSPO2 FBXO31 THBS4 TMEM92 ARG1 CDC20 CENPE DLGAP5 ERI1 KIF2C ANLN DEFA4 ORM2 NUF2 ATAD3C ASF1B CEP55 CROCC2 PLPPR3 INHBA PTTG1 TACSTD2 UAP1 TCN1 MLEC HTRA3 PRRT4

Column: 277_2023_5284_MOESM10_ESM.csv--geneName
Caption: MPN. Significantly, we still obtained similar results using this analysis (Supplementary 6A-F, Supplementary Tables **4**)  The upregulated and downregulated genes in PMF compared to PV. (CSV 72 kb)
Genes (201): SLC28A3 ELOVL3 BCL2L15 SIDT2 CCNB2 MYB ACTN1 UBE2C B4GALNT3 PLK1 SMIM24 CKAP2L KIFC1 FAM47E-STBD1 AKAP10 CEP55 ERGIC2 AFF2 HMBS PRRT4 TMTC1 CCNA2 TRAF1 ABCA13 CTSE CPA3 CENPF GIPR MS4A3 CEBPE PKMYT1 BEX1 BEAN1 HDC PLPPR3 POC1A CDCA8 STEAP3 EME2 ALAS1 CTSG MDC1 CDK1 CHIT1 GFI1 FBXO31 VSIG4 CABLES1 SLC2A5 PADI6 PCOLCE2 ACKR1 TMEM92 DNAH10 CHI3L1 ERI1 SERPINH1 RAD51 ARHGAP42 CST7 SNED1 TSPAN2 CDCA3 AURKA HSPA8 ERG DEFA4 KIF15 CDKN3 ERMN CENPA MLEC BMX NCAPG2 DEFA1B CLC PRSS57 TPX2 TROAP MTHFD2 ASF1B TRIM10 DEPDC1 H2AX BPI MANSC1 ATP8B4 KEL PRTN3 ELANE MRNIP CCNB1 MIF4GD PPEF2 CDC25C ORM2 DEFA3 DGKA PIMREG GYPE OLFM4 CDCA2 PTP4A1 MMP8 TSPO2 PKDCC CEACAM8 CBX6 KLF11 RGL4 ANXA3 CD177 ABCB1 CPXM1 BUB1B BLM ATAD3C AZU1 ORM1 NEURL1B ANKRD18A TCN1 UGT3A2 SERPINB10 ZNF562 COL17A1 STOM AMIGO3 UBE2T KLF1 ARG1 SZT2 UAP1 GINS3 MT1G CKS2 RRP15 TAGLN VEGFB ASPM TACSTD2 ANLN CETP ATP2A1 DACH1 OLR1 ALMS1 KIF2C TICRR GABBR1 HMMR OIP5 ACHE ANO7 MPO NUF2 FMR1 HOXB2 CARD14 TOP2A HJURP H1-0 LYVE1 HTRA3 PTTG1 PLAU CYP4F3 ALOX15 CRISP3 CENPE DLGAP5 HP CEACAM6 RAD54L2 CLEC5A THBS4 SLC1A5 MND1 CEACAM1 PAQR9 STMN1 CYYR1 NCAPG SEMA3A BUB1 MMP9 CD59 INHBA RETN CTTNBP2 CDC20 SGO1 CLEC11A KIF20A MKI67 ATP5MC3 CARS2 SLC38A5 HOXB4 MTFR2 RAB13

Column: 277_2023_5284_MOESM8_ESM.csv--rowname; 277_2023_5284_MOESM8_ESM.csv--geneId
Caption: of the differential expression of genes is shown in Fig. 3B. A total of **2**  The upregulated and downregulated genes in ET compared to NBM. (CSV 627 kb)
Genes (1695): KCNK7 SAMD9L PTGDR2 ZNF594 FOXN2 ANKRD27 DDI2 RPS11 MME G0S2 IRAK1 SYNE1 PIGM BNIP1 TRIM14 U2AF1 CLEC4E HIGD2A FLT1 GCA BCL9L RBM27 VPS37C LRRC51 KAZN MRPS24 KIF2A KPTN ETV3 CCP110 CKAP2 ABHD10 CCDC117 CMTM1 PLPP6 VWF SLC35E4 RGL4 POLR1F PGBD2 AGGF1 ANGEL1 GK CDKN2AIP TPM2 PCSK6 F2RL1 WHR1 CTDSP2 NAF1 TXNRD1 SMAD4 MEPCE IL23A FERRY3 SLC7A5 RARA LONRF1 FOS ATP8B4 CCDC9 QSOX1 CHST11 RNASEL IL1A IFITM1 NFIL3 BRPF1 GUCY1B1 ARID5A CRIP1 CBL CD83 MIEF1 RDH10 CDKN1A LSM3 ARHGAP19 FANCC PTGES KPNA3 ZNF683 KIFC2 SCML4 DRC3 SLC25A33 CD55 APBA2 FAXDC2 CTSW BBS10 ISYNA1 PYROXD1 PRKAR1A F3 ZNF319 FRAT2 RLF PRUNE1 LIMA1 MAT2B TSNAX ITGA5 SPON2 SIRT2 LPGAT1 DIXDC1 MTHFSD GCLM LCK BEX3 TIGD7 GP2 FHOD1 EEIG2 CEBPA PDZD4 ZMYM3 ID3 ARFGEF3 TP53INP1 ABHD5 MTBP ZNF696 HLA-DMB PABPN1 SEPTIN5 SEL1L MVD ZNF391 FPR1 MST1R SLC25A23 CALCOCO2 BTG3 ZSWIM3 SINHCAF DHX34 DHX9 CTNNB1 CLPB CLCN3 RPL18A LRRC4 RFX2 TM2D2 MBD5 ANKRD34B BASP1 MARS2 C12orf75 SH2D1A MYL9 JCAD GPR180 HHEX SLC46A1 UBAP1 SPN CEP78 AHR PRKAB2 TUBE1 CROT PLPPR3 NRDC IL1R1 SMARCA2 PUM2 TENT4A SUCNR1 ZFP3 CPOX SH3BP5 TXNDC11 ARHGDIA IER5 GNA12 LRRN1 BATF2 VEGFA CD226 NAPA AGO2 KCTD7 GIPC3 EEA1 HOMER1 DDX21 NXPE3 TCF7 CHMP1B CDC37 CCNI2 NR4A3 TMEM169 SLAIN1 JMJD1C PRR5L STOM GZF1 ITPRIP BEGAIN CYB561D1 BRDT PTX3 CCDC125 TMEM63A PTK7 KLF11 WDR13 SLC10A3 SRGN REC8 LRRC32 CUL5 HSPG2 SH2B2 C1orf116 ARL5B MEX3D HSD17B1 STX1A GUK1 PI3 IRF2BP2 MPZL2 ZNF678 CSRNP1 CARD19 EIF5A SKIL SCD UGDH RARG USP16 MAST4 RPL36A-HNRNPH2 H2AC11 HAUS3 THUMPD2 GZMM CASP2 ERMN SRRT DHX33 PTCH1 SRA1 WASF3 FEM1C SPAG17 PNPLA8 PPL MAPK14 SELP USP40 TMEM40 SELENOS MFAP4 TMEM88 KAZALD1 C5orf22 FAM3C ATP2A3 NDEL1 AQP9 CREM RPL41 SLC45A3 IFIT5 MEI1 CHST2 MAPK1IP1L TNF STAR SLPI SGK1 TNFSF8 CXCL2 LAT TASL RORA GPR84 ABHD17C CNOT1 ARG1 UTF1 UBALD2 GSTM1 ATP5MK CEACAM3 CYTH3 CBS IKZF3 TMEM52B ZNF285 CARD6 ADRM1 ELOF1 PEX16 POLH HSPA9 ABCA13 SLFN14 PI4K2A IQGAP1 HLA-G NFKBID ACVR2A BCL3 C11orf96 DAPP1 MAP1S JUN RAB3D NEURL1B CYB5D1 AASDHPPT RBM12B HNRNPH2 ID1 ATP1A1 DDX54 ETV7 EEIG1 NPIPA3 CLEC9A CAPG PRDM8 SGTA DUSP2 SORBS1 GATA2 LPP PRDM1 PAQR8 HNRNPA3 LGALS3 COL18A1 PRR14L STUM PHF23 NR1D1 CD300LB MED18 ADGRG5 IRAK2 UBFD1 ERMP1 TMEM158 SNX11 GIMAP5 ABLIM3 PEX12 TOM1 UGCG EXT1 FJX1 CCNG2 TCOF1 GP1BB KLHDC8B SLC11A1 JMJD6 HAUS8 TCAF1 FMNL1 PHF6 NSD2 PKHD1L1 TPM1 LY6G6F NOC4L DYNLT4 GPS2 UBXN1 SLAMF1 ESAM BCL2A1 ID2 PFKFB3 SPNS2 PMF1 CFP CTR9 GPR55 UCN2 SLC25A13 RASD2 CXCL16 PLXNA4 CST7 CLDN5 TRIM9 STARD4 C5AR1 IFNGR1 SLC2A6 RBFOX2 TICRR SEMA4G RPL23A ITGA9 PDE4B WNT5B SOWAHC GTF2A1 LRRC37A3 RSRC2 TNNT3 SMC1A CYP4F3 ANKRD36C PSMD1 AQR CROCC2 CLK1 PRG3 CYBA TIMP1 UBE4A BAP1 VWDE RNF125 OSER1 MS4A2 TAF10 PYGO2 MYLK MAP4K3 CSTF2T ICAM1 FTH1 NAMPT CLU SART1 CD3G SPARC COL24A1 METTL1 CCRL2 TNIK DCSTAMP RPL22 BCL6 ZNF302 REXO1 MPP1 PSMD7 EIF2AK3 NLRX1 GNG11 AMIGO2 POFUT3 PDGFB ADAM8 TLR6 ARHGAP25 RAB7A GLDN GPR132 MGME1 SMAGP CYREN SCFD1 ZMAT3 GBP2 CTDSPL2 SRCAP CD74 PIGN KYNU RNF168 AGO1 PLEKHG2 FCER1G LBR TJP1 CENPE CNIH3 SYNJ2 PSG6 GCFC2 RBPMS2 ETS1 ARHGAP11A UTP14C HOXA10 SDE2 CCR2 ASF1A CCR4 CEACAM21 RPL19 OXSR1 SIAH1 MOB3A TSPOAP1 ATXN1 SLC25A4 LGALSL TRAFD1 TYW2 RBKS H2BC4 PTPRE RFPL4AL1 CCR3 CALHM2 SCYL3 LGALS9B MBLAC2 NAT9 OLFM4 ADCY6 EHD1 ATP1B3 TMCC3 SLC24A3 CD300C IFIT1 FTSJ1 SLC45A4 TREML1 EPB41 RNF149 HP GJB2 CCNH TARM1 ZNF441 F2R PPP1R15A FGF13 TRIB3 KIF21B LANCL2 SCARF2 SLFN13 GNL1 SLC28A3 DTX3L TWNK ACADVL CEP89 TFAM HLA-DMA SEC31A ZFP90 KLRD1 SIT1 DUSP8 PEAK3 ENTPD7 BRD3 GCSAML BHLHE40 IRAG1 RSL1D1 TMT1A BLTP2 IL1R2 SEC14L5 PDE4A LINS1 BBS12 ENO2 MAN1A2 SRSF2 ZFAND4 FKBP9 RGS17 PIK3IP1 YBX1 GCH1 ZNF493 MEGF11 ZSCAN18 POLR1C CD44 CUL4B MCRIP2 RHOBTB2 NR1H2 CIP2A MYCL ENDOD1 LY6G5B BAIAP2 PSRC1 ARRB2 SLC25A32 DDR2 CLCF1 CBARP CTNNA1 PET100 ZNF217 AUP1 PIM3 ST6GAL1 DDIT4 ADNP AREG FOSL2 EHHADH CSTB FAM50A KY THAP2 LAG3 AASDH PLD2 SLC35E2B SERTAD2 CCL2 TCF12 PLEK BCDIN3D CDAN1 CCDC121 CIPC BTBD19 LTBP1 RNF175 GZMH RANBP10 C1QTNF12 ZNF184 JDP2 JRK CST6 RPL37A TMEM121B CRISP3 KLHL8 MGLL GLRX3 PDE2A MS4A3 RIMOC1 POMC IRGQ ECSIT GNAI3 ZC3H12A GSKIP STOX2 MTFMT RAB27B DDX10 PARS2 BAG3 WDCP CD8A ARMC5 MAPK7 SLC16A14 ICOSLG PLK4 IL36R DDX24 DSE NECAP1 TIFAB SLA2 CYSLTR2 MIOS TRMT6 NKG7 TTN ZNF598 MAFK ZNF358 CXCR1 VCPIP1 TRPV2 PCYT1B CCDC61 H2AC6 MT1F TRAK2 BICDL1 RPL11 FCRL6 TRIM66 ASAH1 UBL7 CLEC7A MTMR4 PIK3CD EMILIN2 RNH1 ARMC1 PRR29 BID CCDC159 MCOLN1 NR1D2 USP36 ZYG11B RELA LYPD3 SPATA2L ITGA2B RETN SELENOK RPRD1A TCF25 SH3BP5L SKOR1 KNOP1 ZKSCAN3 TICAM1 C1orf122 ZNF511 HAL GABARAPL1 PPP1R3D HIC1 CDHR1 OSBPL8 SPOCD1 NEU4 ZNF395 MMD ELAPOR1 SMARCD3 ZNF398 DUSP16 FRMD3 SNU13 GATAD2A DHCR7 ROBO1 GNL2 TNPO3 PER1 SLC27A2 PKIA PPARD CYP51A1 ERLIN1 MPHOSPH6 ADORA2A CD86 SAMD14 GEM LTBP3 ATF4 FASTKD5 TUBB1 SFMBT2 PSD MRAS ZBTB43 TSPAN14 ZBTB21 COX18 H2BC5 TSPAN18 TYROBP MCF2L IVNS1ABP PLP2 RRAD AVPI1 EGF LIF CX3CR1 ALG13 HNRNPDL LPAR5 DNASE1 SDS SLC2A3 GOLPH3L CHD1 AKAP11 BMP6 ABLIM1 GASK1B DR1 KLF10 DMXL1 RIMBP3C THBD C17orf107 ZNF267 PHF1 NAB2 TESPA1 DNLZ SUPT6H MSR1 YES1 PRR7 MTCH1 MRNIP ZNF646 B3GAT1 B4GALT1 IRF1 AGL ZNF175 LDLR BABAM2 AP5M1 FOSL1 RASGEF1B TMEM140 HERC5 AKAP13 GULP1 TLR1 LHX4 ITM2A GTF2E1 VAPA PRKAA1 RIPK2 PTS GRAP2 MCTP2 RAP2A ATG10 HES1 ART4 AP3M2 KALRN PAF1 NLRP3 VIM IFRD2 MXD1 FBXW8 PLAUR OR2A7 HES4 ARL4A PHACTR1 ALDH5A1 STRAP DPP4 SH3TC1 ATG2B ATP8B2 BCORL1 NRARP TCP11L2 C10orf105 ADAR BAG6 AFF1 MAGOH CXCL3 SEPHS2 SLC6A4 GIMAP6 THBS1 VDAC2 CHMP4B DUSP5 LY96 MSH6 MAD1L1 GNA13 RAB24 HIF1A EZR DHX36 RRP12 RNF34 RILP KLRK1 CHIC1 IL21R RIGI SORL1 RILPL2 HGS ZKSCAN7 ATP9A PLXNA3 DEPDC1 SYAP1 OTUD6B STARD8 NFATC2 ATP6V1F CEP170 RNF19B RALGDS U2AF1L4 SLC36A1 MINDY1 NBR1 PNP ARHGAP1 BAZ2A SGSM2 CEBPE VEPH1 PDIK1L SDC1 SLC22A4 CDK5R1 ACVR1B TLE3 MT2A C9orf72 TEF NUCB2 PNRC1 MFSD2A CD2 SMCR8 DNAJC7 C14orf132 FRG1 WDR5B ZBED6 SNX2 PIGV ZNF573 SETD4 TP53INP2 APMAP RIOX1 LGALS1 ATP2B1 SPTBN1 MMP19 ITGA6 GPX3 GTF2F1 IKZF1 ARHGEF40 ACSL1 INSIG1 KMT2A ZNF248 HOXC4 CD3D B4GALT6 RAB6B ADAM17 IFI30 HSF1 TRAF4 MSC PLCH2 PPRC1 TES ADAMTS10 GSTO1 AMOTL1 LONRF3 SAMD9 VGF COG3 ZNF132 DNTTIP2 C21orf58 ATP13A3 SLC35B2 DPP7 PHLDB1 ZNF45 GIMAP8 IER2 CMTR2 CDC42BPG PDE1B ADRA2A FAM114A2 DGKA LIN52 CCDC136 PRRT2 COXFA4L3 SQLE CCSAP TNRC6C SYNM TIGD2 ANKRD33B ZNF792 EHD3 TMEM92 PCGF5 CCL7 ALOX15 HIVEP1 AMPD2 GSK3B RNF7 CR1 SPTBN5 CEMIP2 EHD4 MT1G CD5 PFKFB2 LANCL3 SLC35C1 SLC25A28 CRISPLD1 RNASE10 FBXO45 VENTX YPEL1 MAPKAPK2 ABHD16A SF1 MMP25 TTI2 KIF24 DUS3L TBKBP1 SLC49A4 PLAU CDCA4 HMG20A EEPD1 HEATR1 PIP4K2C VPS4B ADAP1 SRC NIBAN1 P2RY12 TPT1 DNAJB5 NUDCD3 DOC2B MELTF CDCP1 TRIM32 IDH3B TMEM170B NECTIN2 BRD8 ADAM28 WTAP MPIG6B ANXA9 IL4I1 CTSH IGF2BP3 DUSP4 PRXL2C FKBP2 FCER2 DPYSL2 EPX TIGD3 CDC42BPA ETS2 WRAP73 TUBA8 AIRIM KDM6B NHSL2 NTNG2 ZBTB34 PARP4 SLC40A1 CD96 BAZ1A CD38 SESN3 CHPF ANKRD9 EIF6 TNFRSF11A DCTN6 MED20 LOC400499 NGFR NGDN IGF2 TIGIT KLHL9 CNOT6L WDR43 ZBTB2 PDE3A BMX KCNJ12 CFAP45 BCL11B NEDD9 LTN1 ORC2 SAPCD1 PMPCA ARIH1 DDAH2 MED1 IRAG2 PSME4 ADD3 HLA-DRA MPZL3 APBB3 IKZF2 LLPH PLK3 INTS1 ODR4 NSMF SP1 COL10A1 NHSL3 SEMA3F PLAG1 VWA3B CRYBG3 PHLDA1 GTPBP4 JADE1 ZBTB9 SLC16A6 FAM110B RAC1 IL17RA ZNF512 AMACR EPHB1 FHL1 IDH3G TMEM177 SLC15A4 SPHK1 SLC15A3 PHOSPHO1 SESTD1 HLA-DRB1 SFPQ TIA1 RHOU EREG RBM39 CCDC149 ZBTB17 UPP1 CPNE5 SDC4 ZFP62 GNA15 CARNMT1 TNS1 DUSP7 MYCT1 IL7R ARID5B RBMS2 ASTE1 HAMP ARF6 FCGR3B RNF14 C21orf91 LAPTM4B KBTBD7 TSC22D2 RUNX1 ACOT9 KCNN3 SNPH H2BC21 GIMAP1 MANSC1 TGIF1 TUBB4A RPL36AL MYBL1 ELOVL7 HIP1 TNNI2 ZNF526 HM13 MMP9 EXO5 TMEM184C SERTAD1 MKS1 DCAF12 UBXN11 PIEZO1 NRIP3 ZNF619 YBX3 PACSIN1 ZNF740 ZMYND15 RGCC PLK2 PLIN2 RPL8 INCENP SLAMF7 GFI1 CTDSPL STX4 AMPD1 RPS3 MAP1A OSM ISL2 KIAA0040 TAMALIN SLAMF8 HECA ZNF697 LRIF1 DCUN1D3 PRELID1 LIPN GPAM MALT1 ZNF623 RPAP2 MORF4L2 TRMO SNTB2 LPIN2 GRIN1 STBD1 MFAP3L CDC14B THBS4 RELB RAB33B PHLDA2 BBS7 MGA PMF1-BGLAP SAMD3 OR2B11 P2RY13 RNF111 ARAF ATP5F1D ZNF510 MARCKSL1 ENDOV CACNA2D2 RNF8 AZIN2 NCKAP1 PRRT4 BCL7B LNPK KLHL42 PRPF40B PROS1 PITPNM2 TNPO1 MGAM2 STX11 RGP1 PEAR1 SH3GL1 CD14 PDE4D DNAJC2 SUB1 RBBP5 GFOD2 AEN NUBP1 RGMA EMP3 TC2N PLCXD1 ADAM23 CSDE1 PRNP DBP PDCD11 B4GALNT3 CD40LG B3GALNT1 TGM3 ASMTL IRF2BPL SPI1 BEX1 MYD88 YIPF4 PRG2 ADORA2B ANKRD16 ASIC3 MN1 NCS1 XKR9 TRIM35 ZNF445 RPL26 PSMA6 DDX56 MOAP1 PRKCQ SNAI1 ARHGEF17 DNAAF1 CD59 SPATA13 SPAG7 ACRBP SDC2 GRIN2C NT5DC4 CRKL MYBPC3 MLC1 HRH4 HOXB2 CYCS B3GNT5 TCEAL3 NAT14 PPIF MAP2K7 CDK11A NFE2L2 MYO18A KCNC3 PPIL4 LAMB3 KIFC3 CYP2U1 RAB1A ZKSCAN4 TOMM40L EOLA2 ITM2C POMK MEF2D ZDHHC18 JRKL TRUB1 GMEB2 SHKBP1 FLNA GALR2 SLFN12L AKAP19 TNFRSF12A TNFSF10 ZNF775 PIGA GZMA SYN1 BTG1 SAMSN1 MCM4 GP1BA NIBAN2 ZMYM1 CLIC2 ASTL CACFD1 NANOS1 GP5 RAPH1 CKAP4 MTERF1 DLGAP3 BCL2 ZBTB38 CTPS1 RPGR IL1RN NFKBIZ GIMAP7 TREM1 MT1X CMC2 TSPAN9 ZNF550 XBP1 HSP90AB1 SERPINE2 SLC4A2 DDIT3 IGLL5 TMEM106C RCVRN RALY TTC5 CD300E TTC9C ZSCAN29 GOLGA8Q H1-2 PLA2G6 MAD2L1 SEC61B TMEM135 PABPC4 AMZ1 JOSD1 ENC1 GMCL1 CATIP DDX27 SOWAHD KCTD3 HMGA1 PNPLA6 FAM111A GNAZ UNG APOBEC3D ZNF436 ING3 RASSF3 IFITM10 ARL8A GPCPD1 GLUL RPS6KA2 CYTL1 SERPINB9 TGFB1I1 MAP3K8 CEACAM1 MAPK6 INKA1 MEIKIN TSPAN2 IL1B DSCAML1 FGD4 EAF1 ABHD2 SMG8 PUS7L POC5 GADD45B ATP8A1 FAM47E-STBD1 PTCRA TM7SF3 CTNNBL1 JADE2 MARCO PPM1K MRFAP1L1 DCXR PID1 ITGA2 PDCD5 CSGALNACT1 ALG10 KCNE3 TRIM58 RETREG3 MOSPD2 SLC2A5 PSENEN ZNF772 ZEB2 FSTL1 NUP43 TNFRSF6B MAFB TNFSF4 GPR171 GHRL MARCHF7 AQP10 IFIT2 RPL22L1 ZNF322 ADAM22 ESR1 AURKAIP1 NFKB2 AGAP1 CTDSP1 PDLIM5 PHLDB3 BATF3 LARP4B MB21D2 RNF152 CNTF QNG1 ASB8 DICER1 UBAP2L RAB20 ERLIN2 HTT SNRPA1 EMD CFAP161 MACROD1 ZPR1 EFHC2 CXCR4 RNF170 SESN1 GINS3 SH3BGRL2 MFSD2B SMURF1 ATG101 DCLRE1B SF3B1 ZNF770 CCDC175 NDST1 PDGFA VPS33A SAXO5 ZFP36L2 CELF1 ZNF148 TLR8 GCNT1 GOPC GIMAP4 PIK3C2B MSRB3 MCM9 PNMA1 TDRP NIPAL4 SPRYD7 GPR108 SAT1 TRANK1 ETF1 MGAM CGAS NDUFS8 GNAO1 IFIT3 ZNF331 SH2D1B SNX19 PROM1 C7orf25 RPL28 FADS3 ENPP4 KCNN4 CDK16 TESMIN LMNB1 SLC33A1 CD160 HBG1 FAM169A CEBPB NFKBIE PLEKHM2 NLRC3 INAFM1 NOCT AMPD3 RTL10 PRSS57 SERPINB2 NINJ1 DNM3 AMER1 UNC119B ADNP2 RAP1GAP NDUFAF5 FBXL4 RUNDC1 TKTL1 CAVIN2 SFXN3 RHOB HAS1 SYT15 SLC25A30 TPM4 SERP1 GP6 CSTF1 SMARCAD1 GPR141 RGS3 EMP1 CTTN C3 INTS5 TMEM138 MGAT5 P2RY2 GGA1 SHISA9 HBG2 VAMP5 CYP27B1 S1PR5 RABGEF1 ADGRG1 VSIG1 DNAJC24 IFT70B HOXB4 OGFOD1 FAM222B SPX MCM6 TNFAIP3 ARL4C CHRNE CEACAM19 MTNAP1 HLA-C SYNE2 VPS26A FAM78A MAFF TGFBR3 EGR1 PFDN1 COL6A2 OAF CIT ITGAD ANKRD50 GPR183 SBK1 RAD52 LPCAT1 DENND5A SLC43A2 CAMK4 MMRN1 PTBP3 RMI1 PPP2CA CEP120 HNRNPL PTGDR SKAP1 RHBDD1 METRNL EPS15 YJU2 PARP6 SMDT1 SMAD7 CSRNP2 SAP30BP ERP29 PGA3 GCSH RHOBTB1 ODAD3 INAVA ZNF106 FIRRM TRIR KLF3 NFKBIB NFKBIA ZBTB37 HLA-DPB1 ZNF180 ASB7 CD63 EML3 YPEL2 CAND1 IER3 IL18R1 CARF RLIM ALOX12 SOCS3 CSF2RB ETAA1 ZSWIM6 SETD1B ZNF764 APOA2 CASP9 ANPEP RPS16 SCAMP5 AFF2

Column: 277_2023_5284_MOESM8_ESM.csv--geneName
Caption: of the differential expression of genes is shown in Fig. 3B. A total of **2**  The upregulated and downregulated genes in ET compared to NBM. (CSV 627 kb)
Genes (1745): IRAK1 BICDL1 TFAM RNF8 SCD PHF6 GIMAP6 GPR132 EPPK1 PSMA6 ZNF775 CCNI2 TMEM106C AFF1 SOWAHD TRIR MPZL2 YBX3 SAMD3 DSCAML1 DDX27 ABLIM1 CMTM1 ATG10 SIT1 IRAG2 EEIG1 UTF1 TLR1 ARHGAP11B PRSS57 ITGA2 LANCL2 SAMD9 SERP1 ING3 SH2D1B TBC1D7 NLRX1 KIF2A BTG1 BAIAP2 INCENP MMP9 NGDN ZNF678 CNOT1 ZNF395 FASTKD5 HM13 TSC22D2 RDH10 ZNF512 TNNT3 GPR84 DCUN1D3 INSIG1 IL1B AMACR NAT9 LTB4R2 GSTM1 DUSP5 CSGALNACT1 GEM ADAM8 LONRF3 CD226 ADORA2B TARM1 TBKBP1 PFKFB2 CDCP1 SCO2 SLC16A6 BCL11B TRANK1 ATG2B TRIM66 ODAD3 LPCAT1 TTN SLAIN1 TCAF1 ZKSCAN3 RILPL2 PDE4D TMEM184C MEX3D GLRX3 GFOD2 CLU FOXN2 DHX9 TLE3 H2AC19 SAMD9L OGFOD1 ZNF302 ODR4 FCGBP SETD1B PLXNA3 PLEK MT-ATP6 DUSP7 MMP19 GNAZ PMF1-BGLAP FMNL1 AGO2 PLP2 CD83 CD40LG RMI1 ARMC1 FAM78A DHCR7 RPL22 PIGV ZEB2 DOC2B CDK5R1 DCSTAMP REC8 VWA3B SH3GL1 ANGEL1 ADAR PLK2 FBXW8 ETV7 DNTTIP2 PEAK3 TGFB1I1 BRDT SLC28A3 GJB2 SYAP1 OR2B11 IKZF1 CPOX DAPP1 TICAM1 ACBD6 RPL36AL DNLZ PMPCA SLC4A2 LMNB1 ARHGAP11A GATAD2A HLA-DMA TJP1 GOLGA8Q TIGD7 ATP5MK ATP1B3 ASF1A CYTL1 MT-ND6 SH3BP5 H2BC21 CD74 CYCS SEC14L5 KAZALD1 GNL1 NAPA HNRNPL RASD2 SLC2A3 ZNF331 YBX1 TUBB1 LTBP1 RGP1 MTBP XBP1 BLTP2 YPEL1 KCNN4 THBD B4GALT6 BEGAIN PDGFB DEPDC1 MT-ND4 CHST2 LRRC4 IVNS1ABP METRNL CD14 CEACAM1 PDE3A SERTAD1 AGGF1 CD38 GNL2 UBAP2L HOXB2 FLT1 CXCL3 SAMD14 CDKN2AIP DDX54 LGALS3 SH2D1A ENC1 TKTL1 ATXN1 ZPR1 DCAF12 CCNH SRCAP ZMYND15 GSKIP WDCP ARL4C TNFSF10 MS4A2 AKAP11 TRMT6 GUCY1B1 POLR1C RAP1GAP RNF125 TMEM88 SFPQ RNF149 S1PR5 SAXO5 VENTX TGM3 CEBPA PLK3 LPP SEPTIN5 FCER1G POLH C14orf132 FGF13 SNU13 FRG1 SMARCA2 CHD1 TCP11L2 PID1 NFATC2 AP5M1 ZNF792 TUBA8 TRIM58 NAMPT ATG101 TUBE1 PGBD2 RAB1A MAFF YIPF4 STX4 F2R POLR1F CX3CR1 RETN NUDCD3 AREG CRISP3 BABAM2 TOM1 CEP89 CARF NTNG2 BATF3 JRKL NECAP1 GPX3 RHOU SERPINB2 CST7 RASSF3 SMAD7 EIF6 SLC25A32 CSF2RB GIPC3 SLC22A4 RPAP2 EMP1 FJX1 EREG MMRN1 ZBTB38 RPS6KA2 ADAM28 EML3 SESN3 BHLHE40 SLC15A3 IRGQ BCORL1 ITGA9 FHL1 SLC46A1 ID3 ETAA1 ANKRD16 STX1A JMJD1C TSNAX CD86 IER3 SNX2 APMAP NFKBID MGA STX11 ANKRD9 LGALS1 POMK LRIF1 OXSR1 ADORA2A NIPAL4 MST1R BID OAF PDE2A SESTD1 CSRNP2 NR1D2 MRAS GUK1 CMTR2 DBP VAMP5 ITM2C CDCA4 TXNIP EAF1 PEX16 LBR ACOT9 RBM12B UBL7 SGTA ADCY6 KIAA0040 FAM114A2 GBP2 PRKAA1 NXPE3 RNASE10 ZNF217 PAF1 PIP4K2C FLNA ATP8A1 SLC10A3 MAD1L1 STRAP IL21R LGALS9B ZNF511 MACROD1 TEF SLC24A3 THUMPD2 ZCCHC3 VCPIP1 SKOR1 PLD2 KCNC3 FOSL2 CHMP4B CD300LB SLAMF1 PHF23 CTDSP2 SMAGP BBS7 ENDOD1 PHF1 H2AC6 HIC1 BTG3 MSC UBXN1 B3GAT1 CHPF RHOB GCNT1 SGSM2 PITPNM2 ST6GAL1 ZNF740 PDCD11 KCTD13 ZNF683 OSER1 MYD88 DIXDC1 ZFP3 LRRC32 DYNLT4 SLAMF7 GNAI3 PIGN PYROXD1 MPP1 SLC27A2 HES1 TRIB3 OSM COL18A1 NT5DC4 KBTBD7 CASP2 PRKAR1A ZFP36L2 KPNA3 IER2 LIN52 ADAP1 RPL18A GINS3 RUNDC1 SPTBN1 IL1A SLC35B2 ETV3 PPP1R3D HNRNPDL AVPI1 NUP43 ICAM1 RNASEL DNAJB5 ZSWIM3 TNNI2 PPP2CA PPP1R15A ATF4 MALT1 ZNF526 DACH1 REXO1 SPRYD7 DUSP4 GNAO1 ISYNA1 NFKBIZ GP2 CCL5 TMEM52B IRAK2 BEX3 PLIN2 QNG1 GPCPD1 CLCN3 HSPA9 CTR9 PARP4 TP53INP2 CFP ERMP1 GMEB2 MRFAP1L1 PSMD7 DSE NAB2 ATP2A3 CIP2A GCSH IFITM1 CCDC121 HNRNPA3 DDX10 PTPRE SPATA13 RASSF5 PDLIM5 EMP3 PLPPR3 DDX24 CLCF1 PRNP PIK3IP1 NRIP3 TMT1A NINJ1 RBPMS2 GPR55 GRIN1 COL10A1 HTT RAB6B PALM2AKAP2 SRC SQLE SYNE2 ZYG11B CLIC2 ERP29 SLC16A14 IDH3G MAPK1IP1L IGLL5 MGME1 SOWAHC IFI30 KLF10 CIT ZNF398 UGCG NEURL1B LSM3 CEP170 RBM8A CCL7 RNF170 TUBB4A MCM9 CEACAM21 MPIG6B NLRC3 ZSWIM6 BMX NR4A3 GPR141 MT1F CYTH3 PDE1B B4GALT1 PLEKHG2 KLRD1 IFIT5 GSK3B KAZN ASIC3 GNG11 LPIN2 GASK1B HHEX PRUNE1 USP40 TRIM9 TMEM177 RAC1 ECSIT PI4K2A BCL6 ZMYM3 MAP1S FAM47E-STBD1 POC5 HAUS3 WHR1 FCRL6 HLA-DPB1 DDX21 TCF7 CEBPE NR1H2 SYNE1 SKAP1 SLFN12L VPS37C CDAN1 TYROBP MBD5 RALGDS KIF21B SMC1A NR1D1 MKS1 HGS CBL HAUS8 RBFOX2 TLR8 FKBP2 ZNF510 FIRRM LANCL3 SYNJ2 CCDC9 FOS OR2A7 EXT1 CSTF1 MAD2L1 SLAMF8 CCL4 FSTL1 PLCXD1 KLHL8 AATF ZFP62 SLC7A5 PTGES CD59 CLEC7A SLC33A1 BAZ2A GCFC2 ZNF445 GZF1 GZMH BCL2A1 KPTN ARHGEF40 SUPT6H PHACTR1 CD160 TRMO CTDSPL RFPL4AL1 ATP5F1D MED18 PLK4 FEM1C GCLM UBAP1 DDAH2 GRAP2 MEI1 ARID5B SPATA2L MCRIP2 ZSCAN29 FAM110B DUSP16 SNX11 HIVEP1 CDC42BPG GNA15 ABHD16A ACVR1B THBS4 PRR7 GTPBP4 CSRNP1 CTSH EGF RIPK2 CTNNBL1 SLC35E2B ID1 MFAP4 UBALD2 EHD4 MT2A HBG2 P2RY12 CSDE1 ENPP4 MT-CO3 MSR1 RELA SF3B1 TAMALIN ZNF45 PAQR8 JUN KLHL42 FAM169A NSMF AKAP19 HRH4 AP3M2 FBXL4 KLF11 LINS1 RBMS2 RGL4 ARL5B COL6A2 SEC31A YES1 RPL36A-HNRNPH2 VDAC2 SLC40A1 BAG6 RBM39 H2AC11 RGCC CYP27B1 DDI2 ACRBP TGFBR3 MB21D2 ZC3H12A CXCR1 AMPD3 CGAS NBPF11 PTGDR ZBTB17 LCOR MT-CYB ASB8 ATP1A1 EPX HMG20A IFITM10 EEPD1 ENO2 RARG PTX3 SLC25A28 KYNU PACSIN1 HOMER1 CACFD1 IRAG1 GHRL DNAJC24 CCDC136 THAP2 CTDSPL2 CEACAM19 RPL23A RNH1 NRDC CPNE5 ITGA6 LAG3 MCF2L CREM SFMBT2 GIMAP5 DLGAP3 TNPO3 SERPINB9 MED20 SDC4 PRRT4 EEIG2 ZBTB9 VIM C11orf96 CEBPB SLC43A2 CROT PLCH2 SYT15 PLXNA4 IQGAP1 EFHC2 MYCT1 ERLIN2 MT-CO1 ABCA13 ADNP2 SLC45A3 MFSD2B JADE2 MT1G MMP25 FAXDC2 IFIT1 FTH1 B4GALNT3 IKZF3 CD3D COXFA4L3 BCL3 AGAP1 HBG1 LRTOMT RPGR TXNRD1 FAM50A MTERF1 C5AR1 CYREN PDE4A TYW2 JCAD DCTN6 WDR43 CD63 TAF10 PDE4B RPL22L1 TTC5 AUP1 RUNX1 CATIP PTS AASDH UTP14C CASP9 IFIT3 IRF2BP2 GRIN2C SH3BGRL2 BCL2 SEMA4G FCAR KCNN3 NANOS1 ARHGDIA RAB3D EHD1 ABLIM3 DDIT4 ZBTB43 IL17RA ISL2 TMEM40 MAP4K3 ARHGAP19 SNRPA1 LAMB3 NBR1 PSD GTF2A1 TREML1 TNRC6C TASL DUS3L GZMM TTI2 CD55 HSP90AB1 MSH6 TP53INP1 PLEKHM2 ARIH1 PRKCQ MT1X EIF5A ASTE1 UNC119B FHOD1 MGAM PPIF FAM3C SETD4 ZNF436 ARHGAP1 ZKSCAN7 LIMA1 SOCS3 BATF2 CD5 DPP4 CTNNB1 EMD KLHDC8B SUCNR1 IL4I1 TCEAL3 KCTD7 ATP2B1 AQR IGF2 DUSP2 TLR6 MAPK14 SAPCD1 CHRNE SRGN NDEL1 ZNF285 PIK3CD SDC1 EPHB1 SPON2 DNAAF1 RALY MAPK7 APBB3 SPNS2 ZNF764 HIGD2A ZNF148 RETREG3 CLK1 AGO1 FKBP9 AMOTL1 RAD52 LLPH RPS3 MPZL3 EMILIN2 MINDY1 U2AF1 ZNF550 NSD2 ZMYM1 EHD3 DENND5A VWDE SNAI1 IL7R ADAM22 VGF MAT2B LONRF1 MYCL SYN1 FAM222B ZNF132 ZNF493 GP5 TNIK ADRM1 INTS5 ACVR2A ADAM23 CARD6 EOLA2 SESN1 CUL4B HMGA1 ARFGEF3 SF1 PET100 TCF25 ARHGAP25 ALDH5A1 LAPTM4B PKIA SPI1 MAGOH DDIT3 PKHD1L1 RGS3 EIF2AK3 GZMA FAM111A PPM1K CENPE BBS12 ADGRG1 IDH3B SLC6A4 PYGO2 LHX4 SERPINE2 CCDC117 CDKN1A BASP1 PRDM1 ZBTB2 MTMR4 C5orf22 MCM6 PLAG1 MARS2 NFKBIE CSTB BEX1 GCSAML ZNF441 KLF3 MCM4 LIF COL24A1 DDX56 RNF111 GABARAPL1 SFXN3 C1orf122 CBARP SCAMP5 TM7SF3 NPIPA3 PHLDB3 ANKRD36C WDR13 SOD2 MME EEA1 RAB24 JMJD6 MT-ND3 SHISA9 FCGR3B TESMIN THBS1 H3C10 RCVRN ZNF175 UBE4A VEGFA GOPC DNM3 NRARP CYSLTR2 PDCD5 AMER1 TRAF4 PSENEN KALRN GTF2F1 ZNF697 ELOVL7 NEDD9 HIF1A CIPC TOMM40L EPB41 CRKL ASB7 TGIF1 SELENOK STOM ZNF623 COG3 TDRP SNX19 AEN ZNF180 C1orf116 C12orf75 KCNJ12 WTAP KY SMDT1 MEGF11 LGALSL MIOS SNPH MEPCE ADRA2A GOLPH3L FRMD3 TPM2 ATP8B2 GIMAP7 ZNF598 PROM1 SLC25A30 SLA2 CSTF2T INAFM1 GNA13 AMIGO2 METTL1 HOXB4 SDS RIMBP3C SPHK1 BMP6 AASDHPPT TNFSF8 LY6G5B TPT1 RAB20 PRG2 CDK16 AMPD1 DHX36 CCL3 IL23A AMZ1 ATP13A3 SPARC MEF2D NIBAN2 RASGEF1B YJU2 EPOP NUCB2 MAFK SAP30BP TMCC3 CD3G RNF34 AMPD2 WNT5B MARCKS USP16 PPARD ANKRD50 RARA HECA CTDSP1 MIEF1 CKAP2 SELP IL1R2 FADS3 CMC2 ELOF1 PLPP6 IL18R1 MOAP1 CD96 ERMN ETF1 MBLAC2 OTUD6B TM2D2 GMCL1 ANPEP ARAF SLC25A4 ZNF106 CEACAM3 SEPHS2 ZNF248 VPS4B ABHD2 BCDIN3D HLA-G RGS17 ORC2 HP NCS1 SDE2 LNPK INKA1 PCYT1B GATA2 GIMAP4 EGR1 UBFD1 PNRC1 IGF2BP3 TNPO1 PIEZO1 TMEM170B IFRD2 ABHD17C RPL8 PABPC4 U2AF1L4 MS4A3 BAZ1A DHX33 SH2B2 ETS2 FGD4 ADRA2B ARF6 PSMD1 JDP2 GALR2 TCF12 ZNF594 MT-ND1 C3 EXO5 KNOP1 B3GNT5 PDIK1L SAMSN1 CRISPLD1 PHLDB1 BNIP1 VPS33A FPR1 PLAU TTC9C PIGA MYLK HLA-DRA KMT2A GPR171 ZNF358 SPAG17 SLC2A5 SDC2 CDHR1 CTPS1 F2RL1 IFIT2 ARL8A NOMO2 AGAP9 ACSL1 TRIM14 TNS1 STARD8 PSG6 NBPF12 MARCHF7 ARMC5 CD8A TMEM92 CAND1 TSPAN9 CALHM2 CDC37 PLA2G6 ZFAND4 TMEM158 HIP1 NFKBIB RPL41 MYBL1 VSIG1 FTSJ1 MT-ND2 ZBTB37 MVD VAPA SORL1 DNAJC2 HAMP MTFMT UGDH PGA3 KCTD3 ANKRD33B ANKRD34B CBS SLPI CST6 GP1BA RSL1D1 CKAP4 FRAT2 USP36 SAT1 PHOSPHO1 TMEM140 TICRR HERC5 MARCKSL1 HSD17B1 ZNF770 PFKFB3 SMURF1 ROBO1 MXD1 GPAM RELB JRK GIMAP1 TSPAN14 CCL4L1 ABHD5 ERLIN1 GSTO1 CHMP1B MANSC1 RANBP10 TIGIT RFX2 MTNAP1 PRELID1 CCL4L2 SPN RNF175 ASTL LPGAT1 PPRC1 ARG1 TRAFD1 TNFAIP3 DDR2 TRPV2 PARP6 GPR108 POMC NUBP1 PARS2 TRAK2 MAP2K7 SLC35C1 AIRIM MAFB LTBP3 SKIL TXNDC11 RLIM ADGRG5 UCN2 PSMA2 C21orf58 HLA-C RBBP5 GPR180 PNMA1 WRAP73 TMEM63A YPEL2 RABGEF1 RNF19B TNF MMD DCXR DICER1 NDST1 SCARF2 TNFRSF12A UPP1 ESR1 CARNMT1 JOSD1 ZNF267 ASMTL SGK1 SH3TC1 SMG8 HSF1 MCOLN1 CXCR4 FBXO45 MFAP3L PMF1 TIFAB SART1 DR1 PI3 ADD3 SMARCD3 ARHGEF17 AQP10 PUS7L DNAJC7 MN1 G0S2 CEMIP2 H2BC5 SINHCAF SLC25A13 MT-CO2 IKZF2 ZNF646 TRIM32 PNPLA8 HEATR1 SPTBN5 C9orf72 WASF3 NCKAP1 CXCL16 GFI1 PNPLA6 RPS16 MACF1 ZFP90 CLDN5 BAP1 CHN2 LYPD3 AGL PSRC1 NATD1 NKG7 CUL5 C17orf107 ADAMTS10 MORF4L2 GK ZBED6 MED1 AHR RPL37A DHX34 TENT4A ALOX12 DTX3L RORA NDUFS8 MGAT5 ZSCAN18 SBK1 PCGF5 MGLL NEU4 GGA1 HOXC4 CR1 ATP8B4 QSOX1 TSPAN18 APOA2 GPR183 MTCH1 DGKA RIGI C1QTNF12 GIMAP8 CD300E CCNG2 SEC61B LARP4B TESPA1 CLEC4E ZNF184 ZNF772 PTCH1 H4C5 PRR5L SELENOS FERRY3 CCL2 SIAH1 ZNF696 MAST4 INAVA SLC25A33 RHOBTB2 INTS1 VWF MLC1 SRRT PFDN1 MSRB3 NOCT LTN1 SLC45A4 MOB3A NDUFAF5 PRAG1 KCNE3 RAB27B MAPKAPK2 SCML4 MRNIP STOX2 KCNK7 LY6G6F MAP3K8 SLC2A6 RNF168 SCFD1 ADAM17 ZBTB21 PIM3 SPAG7 SORBS1 SLC15A4 CARD19 B3GALNT1 CHIC1 P2RY2 BTBD19 IRF1 CDK11A OLFM4 ELAPOR1 RHBDD1 RGMA MYO18A CLEC9A CDC42BPA CAPG MOSPD2 PNP SEMA3F RTL10 RBKS IER5 ZNF322 C21orf91 TNFSF4 HAS1 CCL3L3 ZNF573 VEPH1 C10orf105 ALG13 PTGDR2 CNOT6L CD300C AKAP13 MT-ATP8 NFIL3 RILP TMEM169 ZDHHC18 CD2 NFKB2 RAPH1 ID2 GP1BB PHLDA1 UBXN11 CFAP45 DRC3 CDC14B TNFRSF6B WDR5B KIFC3 RLF RPL28 PDZD4 KIF24 TMEM185A EHHADH SIRT2 ICOSLG BRPF1 DCLRE1B DUSP8 NHSL2 LDLR RNF7 SLFN13 ATP9A EPS15 SPX TSPOAP1 KDM6B CAVIN2 AQP9 H2AC18 RRAD KLRK1 OSBPL8 APOBEC3D SNTB2 SH3BP5L CNIH3 ANKRD27 ABHD10 ITGA5 RPRD1A PEAR1 MYL9 ART4 ASAH1 TC2N MYBPC3 IL36R RRP12 KIFC2 NAF1 BRD8 PUM2 APBA2 COX18 NLRP3 PIK3C2B CLPB HSPG2 SLC49A4 ARID5A AURKAIP1 BRD3 BCL7B PER1 TPM4 DPP7 CACNA2D2 PROS1 TRUB1 RPL11 GP6 ITM2A PPIL4 SHKBP1 ENDOV VPS26A P2RY13 CCDC175 GNA12 CCDC159 SLC36A1 ITGAD TCOF1 CRYBG3 PTCRA PIGM NOC4L LRRC37A3 CTTN CTSW DNASE1 NECTIN2 TREM1 ESAM ZNF619 ATP6V1F CCDC61 STUM PCSK6 TMC6 HLA-DMB RSRC2 ZNF319 CAMK4 IFNGR1 KLHL9 CYP4F3 POFUT3 TIA1 PLAUR TES RHOBTB1 CCRL2 LPAR5 BCL9L SRSF2 FOSL1 SCYL3 TMEM121B HES4 PABPN1 GADD45B DPYSL2 IRF2BPL RAB7A PDGFA TNFRSF11A ZMAT3 MRPS24 NFE2L2 MCTP2 RAB33B PRPF40B TIMP1 SUB1 GULP1 NPIPB3 CWC25 BAG3 GLDN CYP2U1 CCP110 CCSAP SLC35E4 GLUL MAPK6 RNF152 ETS1 ITPRIP CTNNA1 EZR ZNF391 CCR3 SLC11A1 CHST11 PRG3 PTK7 CCR4 RPL19 STARD4 CCR2 GCH1 LIPN CCDC125 SERTAD2 GTF2E1 GCA JADE1 RNF14 CEP78 AFF2 SPOCD1 PRKAB2 ZBTB34 ARL4A MELTF CD44 F3 SMAD4 XKR9 RAP2A BBS10 ADNP TPM1 PRR29 HNRNPH2 MARCO ACADVL SEL1L LCK CEP120 TIGD2 MFSD2A HLA-DRB1 CXCL2 TMEM138 CRIP1 PTBP3 PRDM8 NHSL3 TRIM35 PRRT2 DMXL1 ALG10 SLC25A23 SMCR8 PPL PRR14L SLC30A4-AS1 CYB5D1 CCL3L1 RPL26 CNTF IL1RN ALOX15 LAT H4C15 ZNF2 MAN1A2 CYB561D1 SMARCAD1 SRA1 C7orf25 RPS11 ARRB2 TMEM135 FCER2 STAR HOXA10 ZKSCAN4 NFKBIA SLFN14 GPS2 H1-2 ENTPD7 NAT14 PSME4 NIBAN1 PEX12 CALCOCO2 IL1R1 CFAP161 PHLDA2 CELF1 FANCC LY96 HAL RBM27 MPHOSPH6 ITGA2B UNG IQCJ-SCHIP1 SYNM LRRN1 SP1 PRXL2C CYP51A1 TSPAN2 MAP1A ANXA9 CYBA TIGD3 CCDC149 RIMOC1 NGFR MTHFSD
